Paper: PMC5651705
Gene lists read by software from the paper's tables and supplementary files (Rummagene). Names were converted to human gene symbols, whatever the organism studied; row order is not kept.

Column: 227_2017_Article_3241.nxml--Acronym_1
Caption: the nearest 0.1 g. We collected morphometric measurements according to metrics described by Compagno (**2**)  The external morphometric measurements collected from specimens of Scyliorhinus canicula following the protocol in Compagno (2001)PASD1LD1AD1BD1HD2LD2AD2BD2H
Genes (5): ITPRIP, ITPRIPL1, MB21D2, SLC3A1, TMEM102
